Paper: PMC9463181
Source: Rummagene, which extracts columns of genes from supplementary tables. Genes are given as human symbols even where the study used another organism, and not in the table's order.

Column: main.nxml--Gene
Caption: Function Modules ranks to yield a composite “GO-2-Substrates” rank (Fig. 2, Fig. 3a, Supplementary **Table 1**)  Proteomic detection of 13 neo-N-termini of substrates predicted by GO-2-Substrates. Proteomics datasets of PMA / ionomycin stimulated B lymphocytes [22] were mined for experimental evidence to support GO-2-Substrates predictions. N-terminally TMT-modified peptide spectrum matches (PSMs) were matched to the predicted neoN-terminal peptides that would be generated upon cleavage of candidate substrates by MALT1. Matched peptides included one of the newly described in vitro MALT1 substrates, ZC3H12D (highlighted and shown in bold). PSMs corresponding to the known MALT1 cleavage site in RBCK1 were used as a positive control for our data processing workflow (shown in bold)Site (P4↓P4′)RBCK1ZC3H12DHNRNPA2B1FOXO1EIF4BCDC5LANXA5CCT3BOP1ANXA6EIF2S2PYCR1FCER2RBMX2
Genes (14): FCER2 RBCK1 CCT3 BOP1 EIF2S2 ANXA6 FOXO1 EIF4B ANXA5 ZC3H12D RBMX2 CDC5L HNRNPA2B1 PYCR1
